Paper: PMC7723809
Source: Rummagene, which extracts columns of genes from supplementary tables. Genes are given as human symbols even where the study used another organism, and not in the table's order.

Column: main.nxml--Gene
Caption: were differentially expressed in responders versus nonresponders (all increased in responders) are listed in **Table 4**  The Top 20 Genes Differentially Expressed Between Responders and Nonresponders to Ibrutinib plus Nivolumab Among All Patients with Non-Hodgkin's LymphomaaGenes upregulated in the responder groupLEF1BTLAPATL2SIDT1PYHIN1L3MBTL3FAM114A2TBC1D15LEPROTL1SACSLMBRD1GCLCAPOL3SRBD1TIGITCCL4MDM1SUB1FCMRGMFGGenes downregulated in the responder groupC5orf66PAPPACCDC120SOX9STSLYPD6BARR3LMOD1LOC102546294BAIAP2L1SPINK2FGF14HMCN1ATG9BESRP2CASC15ZFHX3CLDN1SLC1A1LARGE-AS1
Genes (36): LEPROTL1, SPINK2, PYHIN1, ZFHX3, PATL2, FAM114A2, ARR3, SOX9, L3MBTL3, ATG9B, PAPPA, BAIAP2L1, FGF14, TBC1D15, CLDN1, LMBRD1, SACS, LEF1, GMFG, SIDT1, SAXO6, LMOD1, SRBD1, CCL4, TIGIT, ESRP2, BTLA, LYPD6B, APOL3, GCLC, FCMR, STS, HMCN1, CCDC120, SUB1, SLC1A1
